Gene lists read by software from the paper's tables and supplementary files (Rummagene). Names were converted to human gene symbols, whatever the organism studied; row order is not kept.

Genes (6): C2 C3 C4A C4B C5 C6
Column: ol5c02176_si_001.pdf-49-Atom_4

Genes (5): C2 C3 C4A C4B C5
Column: ol5c02176_si_001.pdf-52-Atom

Genes (5): C2 C3 C4A C6 RLN2
Column: ol5c02176_si_001.pdf-56-Atom

Genes (5): C4A C5 C6 C7 HMX1
Column: ol5c02176_si_001.pdf-56-Atom_3

Genes (5): C3 C4A C5 C6 C7
Column: ol5c02176_si_001.pdf-56-Atom_4

Paper: PMC12261335
